Paper: PMC10825548 (part 1 of 3)
Source: Rummagene, which extracts columns of genes from supplementary tables. Genes are given as human symbols even where the study used another organism, and not in the table's order.

Column: mmc20.xlsx-1-Intrinsic_apoptosis
Genes (318): ABL1, ACKR3, AEN, AIFM1, AKT1, AKT2, AKT3, APAF1, APIP, ARHGEF2, ARL6IP5, ATAD5, ATF2, ATF4, ATM, ATP2A1, ATP2A3, AVEN, BAD, BAG5, BAG6, BAK1, BAX, BBC3, BCAP31, BCL2, BCL2A1, BCL2L1, BCL2L10, BCL2L11, BCL2L2, BCL3, BCLAF1, BDKRB2, BECN1, BID, BMF, BNIP3, BOK, BRCA1, BRCA2, BRSK2, C1QBP, CARD8, CASP2, CASP3, CASP4, CASP6, CASP7, CASP8, CASP9, CAV1, CCAR2, CD24, CD44, CD74, CDIP1, CDKN1A, CDKN2A, CDKN2D, CEBPB, CHAC1, CHEK2, CIDEB, CLU, COA8, CREB3, CREB3L1, CRIP1, CUL1, CUL2, CUL3, CUL4A, CUL5, CXCL12, CYCS, CYLD, CYP1B1, DAB2IP, DAPK2, DDIAS, DDIT3, DDIT4, DDX3X, DDX5, DIABLO, DNAJA1, DNAJC10, DNM1L, DYNLL1, DYNLL2, DYRK2, E2F1, E2F2, EDA2R, EIF2AK3, EIF5A, ELL3, ENO1, EP300, EPHA2, EPO, ERCC6, ERN1, ERN2, ERO1A, ERP29, FBH1, FBXW7, FHIT, FIGNL1, FIS1, FLCN, FNIP2, GPX1, GRINA, GSDMD, GSDME, GSKIP, GZMB, HDAC1, HELLS, HERPUD1, HIC1, HIF1A, HINT1, HIPK1, HIPK2, HMOX1, HNRNPK, HRAS, HSPA1A, HSPB1, HTRA2, HYOU1, IFI16, IFI6, IKBKE, IL19, IL20RA, ING2, INS, ITPR1, IVNS1ABP, JAK2, JMY, KDM1A, LCK, LGALS12, LRRK2, MAEL, MAGEA3, MAP3K5, MAPK1, MAPK3, MAPK7, MAPK8, MAPK8IP1, MCL1, MDM2, MELK, MIF, MLH1, MLLT11, MMP9, MOAP1, MSH2, MSH6, MSX1, MUC1, MYBBP1A, MYC, NACC2, NBN, NCK1, NCK2, NDUFA13, NDUFS3, NFATC4, NFE2L2, NHERF1, NKX3-1, NME5, NMT1, NOC2L, NOL3, NONO, NOX1, NUPR1, OPA1, P4HB, PARK7, PARL, PARP1, PDCD10, PDK1, PDK2, PDX1, PERP, PHLDA3, PIAS4, PIK3CB, PIK3R1, PINK1, PLAGL2, PLAUR, PLEKHF1, PMAIP1, PML, POLB, POU4F1, POU4F2, PPIA, PPIF, PPM1F, PPP1R13B, PPP1R15A, PPP3CC, PPP3R1, PRKCD, PRKDC, PRKN, PRKRA, PRODH, PTGS2, PTPMT1, PTPN1, PTPN2, PTTG1IP, PYCARD, QRICH1, RACK1, RAD9A, RIPK3, RNF183, RNF186, RPL11, RPL26, RPS27L, RPS3, RPS7, RRM2B, RRN3, RRP8, RTKN2, S100A8, S100A9, SCN2A, SELENOK, SELENOS, SERINC3, SFN, SFPQ, SFRP2, SGMS1, SGPP1, SHISA5, SIAH1, SIRT1, SKIL, SNAI1, SNAI2, SNW1, SOD1, SOD2, SRC, STAT3, STK11, STK24, STK25, STYXL1, SYVN1, TAF9, TAF9B, TFDP1, TFDP2, TMBIM6, TMEM109, TMEM117, TMEM161A, TNF, TNFRSF10B, TNFRSF1A, TNFRSF1B, TOPORS, TP53, TP53BP2, TP63, TP73, TPT1, TRAF2, TRAP1, TREM2, TRIAP1, TRIB3, TRIM32, TXNDC12, UACA, UBB, UBQLN1, URI1, USP28, USP47, VDAC2, VNN1, WFS1, WWOX, XIAP, YBX3, YWHAB, YWHAE, YWHAG, YWHAH, YWHAQ, YWHAZ, ZNF385A, ZNF385B, ZNF622

Column: mmc20.xlsx-1-Extrinsic_apoptosis
Genes (222): ACVR1, ACVR1B, AGT, AGTR2, AKT1, AR, ARHGEF2, ATF3, BAD, BAG3, BAK1, BAX, BCL10, BCL2, BCL2A1, BCL2L1, BCL2L10, BCL2L11, BCL2L12, BCL2L14, BCL2L2, BEX3, BID, BIRC6, BLOC1S2, BMP4, BMP5, BMPR1B, BOK, BRCA1, C8orf44-SGK3, CASP10, CASP2, CASP8, CASP8AP2, CAV1, CD27, CD70, CFLAR, CIB1, COL2A1, CRADD, CSF2, CTNNA1, CTTN, CX3CL1, CYLD, DAB2IP, DAPK1, DAXX, DBH, DDX3X, DDX47, DEDD, DEDD2, DELE1, DEPTOR, DIABLO, ERBB3, EYA1, EYA2, EYA3, EYA4, FADD, FAF1, FAIM, FAIM2, FAS, FASLG, FEM1B, FGA, FGB, FGF10, FGFR1, FGFR3, FGG, FOXO3, G0S2, GABARAP, GATA1, GCLC, GCLM, GDNF, GFRAL, GPER1, GPX1, GSK3A, GSK3B, GSTP1, HGF, HIPK1, HMGB2, HMOX1, HSPA1A, HSPA1B, HTRA2, HTT, HYAL2, ICAM1, IFI27, IFI6, IFNG, IGF1, IL12A, IL19, IL1A, IL1B, IL2, IL33, IL4, IL6R, IL7, INHBA, ITGA6, ITGAV, ITM2C, ITPRIP, JAK2, KITLG, KRT18, LGALS3, LMNA, LTBR, MADD, MAL, MAP2K5, MAPK7, MCL1, MKNK2, MLLT11, MOAP1, NDUFA13, NF1, NGF, NOL3, NOS3, NRP1, P2RX7, PAK2, PAK5, PARK7, PARP2, PDIA3, PDPK1, PEA15, PELI3, PF4, PHIP, PIDD1, PIK3R1, PMAIP1, PML, PPP1CA, PPP2R1A, PPP2R1B, PRDX2, PSME3, PTEN, PTPRC, PYCARD, RAF1, RB1CC1, RBCK1, RELA, RET, RFFL, RIPK1, RNF34, RNF41, RPS6KB1, SCG2, SCRT2, SERPINE1, SFRP1, SFRP2, SGK3, SGPP1, SH3RF1, SIAH2, SIVA1, SKIL, SMAD3, SNAI2, SORT1, SP100, SPI1, SRC, SRPX, STK3, STK4, STRADB, STX4, TCF7L2, TERT, TGFB1, TGFB2, TGFBR1, THBS1, TIMP3, TLR3, TMBIM1, TMC8, TNF, TNFAIP3, TNFRSF10A, TNFRSF10B, TNFRSF10C, TNFRSF12A, TNFRSF1A, TNFRSF1B, TNFSF10, TNFSF12, TRADD, TRAF1, TRAF2, UNC5B, WWOX, YAP1, ZC3HC1, ZDHHC3, ZMYND11, ZSWIM2

Column: mmc20.xlsx-1-MPT
Genes (147): ABCD1, ABCD3, AGTR1, AIFM1, AKR1B1, AKT1, ALB, ALDH2, ALOX5, ANXA5, APAF1, APP, ATG5, ATM, BAD, BAX, BCL10, BCL2, BCL2L1, BDNF, BID, BRCA2, C1QBP, CAPN10, CASP3, CASP8, CASP9, CAST, CAT, CCL26, CCND1, CD44, CDKN1A, CDKN2A, CDKN3, CHUK, CRYAB, CS, CSN1S1, CYCS, CYP1A1, CYP1A2, CYP2C19, CYP2C9, CYP2D6, CYP2E1, CYP3A4, DIABLO, DNAH8, DNM1L, DRD2, DYNLT1, EGFR, ERBB2, F10, F2, F3, F5, FADD, FAS, FASLG, FH, GPX1, GSK3B, GSR, GSTM1, HEBP2, HGF, HK2, HMOX1, HTR2A, HTT, IFNA1, IFNG, IKBKB, IL10, IL13, IL1A, IL1B, IL2, IL2RB, IL6, JAK2, LDLR, LEP, MAP3K14, MAPK1, MAPK14, MAPK3, MAPK8, MFN2, MLH1, MMP9, NAT2, NDUFS4, NFKB1, NFKBIA, NOS1, NOS2, NOS3, OGDH, OPRM1, P2RX7, PARP1, PCNA, PGR, PLA2G2A, PLA2G4A, PLA2G6, POMC, PPIF, PRDX5, PRKCA, PRL, PTAFR, PTEN, PTGS1, RB1, RECQL, RHD, RUNX1, SDHB, SELE, SLC25A17, SLC25A3, SLC25A4, SLC25A6, SLC6A2, SLC6A3, SNCA, SOD1, SUOX, TH, TLR2, TNF, TNFSF10, TP53, TRAF2, TRPA1, TSPO, TXN, TXNRD1, UCP1, VDAC1, VIM, WWOX, XDH

Column: mmc20.xlsx-1-Necroptosis
Genes (36): ARHGEF2, AURKA, BIRC2, BIRC3, CAV1, CD14, CFLAR, CHMP2A, CHMP4B, CYLD, DNM1L, FADD, FAS, FASLG, IST1, LY96, MLKL, PGAM5, PPIF, PPM1B, PYGL, RBCK1, RIPK1, RIPK3, RNF31, SHARPIN, SIRT2, SLC25A4, TICAM1, TICAM2, TLR3, TLR4, TNF, TRPM7, VPS4B, YBX3

Column: mmc20.xlsx-1-Ferrotosis
Genes (64): ACSL1, ACSL3, ACSL4, ACSL5, ACSL6, AIFM2, AKR1C1, AKR1C2, AKR1C3, ALOX15, ATG5, ATG7, BACH1, CBS, CHMP5, CHMP6, CISD1, COQ2, CP, CTH, CYBB, DPP4, FDFT1, FTH1, FTL, FTMT, GCH1, GCLC, GCLM, GPX4, GSS, HMGCR, HMOX1, HSPB1, IREB2, LPCAT3, MAP1LC3A, MAP1LC3B, MAP1LC3C, NCOA4, NOX1, NOX4, PCBP1, PCBP2, PHKG2, POR, PRNP, SAT1, SAT2, SLC11A2, SLC1A5, SLC38A1, SLC39A14, SLC39A8, SLC3A2, SLC40A1, SLC7A11, STEAP3, TF, TFRC, TP53, TXNRD1, VDAC2, VDAC3

Column: mmc20.xlsx-1-Pyroptosis
Genes (46): AIM2, APIP, BAK1, BAX, CASP1, CASP3, CASP4, CASP5, CASP6, CASP8, CHMP2A, CHMP2B, CHMP3, CHMP4A, CHMP4B, CHMP4C, CHMP6, CHMP7, CYCS, DHX9, DPP9, ELANE, GSDMA, GSDMB, GSDMC, GSDMD, GSDME, GZMA, GZMB, HMGB1, IL18, IL1A, IL1B, IRF1, IRF2, MEFV, NAIP, NLRC4, NLRP1, NLRP6, NLRP9, PYCARD, TP53, TP63, TREM2, ZBP1

Column: mmc20.xlsx-1-Parthanatos
Genes (22): ADPRS, AIFM1, CAST, CUL4A, DCAF10, DDB1, DIABLO, ESR1, ESR2, FEN1, GPX4, MAPK8, MCL1, NAMPT, OTUD1, PARP1, PTEN, RAB33A, RIPK1, RNF146, SQSTM1, TOMM20

Column: mmc20.xlsx-1-Entotic_cell_death
Genes (22): AR, AURKA, CTNNA1, CTTN, CXCL8, DIAPH1, EZR, FOXO1, GZMB, KIF2C, LPAR2, MAP1LC3A, MCOLN1, MRTFA, MTOR, MTUS2, PIKFYVE, PTK2, RHOA, ROCK1, TNFSF10, TP53

Column: mmc20.xlsx-1-NETotic_cell_death
Genes (84): ADA2, AGER, AKT1, C5, C5AR1, CAMP, CDC42, CDK6, CHIT1, CLEC5A, CSF3, CTSG, CXCL1, CXCL8, CXCR2, CYBB, DDIT4, ELANE, ERN1, F12, F3, FAS, FCGR2A, FCGR3A, FN1, GSDMD, HABP2, HIF1A, HMGB1, IL17A, IL1B, IL33, IL6, IL9, IRF5, ITGA2B, ITGB2, KCNN3, LRG1, MAP3K7, MDK, MIF, MMP2, MMP9, MPO, MYD88, NLRP3, NOX1, NOX3, NOX4, ORM1, P2RY14, PADI2, PADI4, PFKL, PIK3CD, PIK3CG, PLA2G7, PLAUR, PRKCA, PRKCB, PRKCZ, PROC, PRTN3, PTEN, PTK2B, PTPN22, RIPK1, S100A11, S100A8, S100A9, SELL, SERPINA1, SERPINB1, SLC44A2, SYK, TGFB1, TLR2, TLR7, TLR8, TNF, TNFSF10, TRAF3IP2, VWF

Column: mmc20.xlsx-1-Lysosome-dependent_cell_death
Genes (163): ABCA2, ABCB9, ACP2, ACP5, ACR, ADRB2, AGA, ANKRD27, AP1B1, AP1G1, AP1M1, AP1M2, AP1S1, AP1S2, AP1S3, AP3B1, AP3B2, AP3D1, AP3M1, AP3M2, AP3S1, AP3S2, AP4B1, AP4E1, AP4M1, AP4S1, ARSA, ARSB, ARSG, ASAH1, ATP6AP1, ATP6V0A1, ATP6V0A2, ATP6V0A4, ATP6V0B, ATP6V0C, ATP6V0D1, ATP6V0D2, ATP6V1H, AZU1, BCL10, CD164, CD63, CD68, CLN3, CLN5, CLTA, CLTB, CLTC, CLTCL1, CORO1A, CTNS, CTSA, CTSB, CTSC, CTSD, CTSE, CTSF, CTSG, CTSH, CTSK, CTSL, CTSO, CTSS, CTSV, CTSW, CTSZ, CXCR2, CYLC1, DNASE2, DNASE2B, ENTPD4, FUCA1, GAA, GALC, GALNS, GBA1, GGA1, GGA2, GGA3, GLA, GLB1, GM2A, GNPTAB, GNPTG, GNS, GUSB, HEXA, HEXB, HGSNAT, HLA-DOB, HLA-DRA, HPS1, HPS4, HYAL1, HYAL2, IDS, IDUA, IFI30, IGF2R, KCNE1, KCNE2, KNL1, LAMP1, LAMP2, LAMP3, LAPTM4A, LAPTM4B, LAPTM5, LGMN, LIPA, LRP2, M6PR, MAN2B1, MANBA, MCOLN1, MFSD8, MPO, MYO7A, NAGA, NAGLU, NAGPA, NAPSA, NEU1, NEU4, NPC1, NPC2, PLA2G15, PPT1, PPT2, PSAP, PSAPL1, RAB14, RAB7A, RAB9A, RAMP2, RAMP3, SCARB2, SFTPD, SGSH, SLC11A1, SLC11A2, SLC17A5, SMPD1, SORT1, SPACA3, SRGN, STS, SUMF1, TCIRG1, TIAL1, TOM1, TOM1L1, TPP1, TRIM23, TSPAN8, TYR, USE1, USP4, USP5, USP6, VAMP4, VPS45

Column: mmc20.xlsx-1-Autophagy-dependent_cell_death
Genes (452): ABL1, ABL2, ACER2, ADRA1A, ADRB2, AKT1, AMBRA1, ARL13B, ATF6, ATG10, ATG101, ATG12, ATG13, ATG14, ATG16L1, ATG2A, ATG3, ATG4A, ATG4B, ATG4C, ATG4D, ATG5, ATG7, ATG9A, ATG9B, ATM, ATP13A2, ATP6V0A1, ATP6V0A2, ATP6V0B, ATP6V0C, ATP6V0D1, ATP6V0D2, ATP6V0E1, ATP6V0E2, ATP6V1A, ATP6V1B1, ATP6V1B2, ATP6V1C1, ATP6V1C2, ATP6V1D, ATP6V1E1, ATP6V1E2, ATP6V1G1, ATP6V1G2, ATP6V1H, BAD, BAG3, BCL2, BCL2L11, BECN1, BMF, BNIP3, BNIP3L, BOK, C9orf72, CALCOCO2, CAMKK2, CAPN1, CAPNS1, CASP3, CCNY, CDK16, CDK5, CDK5R1, CERS1, CETN1, CFTR, CHMP2A, CHMP2B, CHMP3, CHMP4A, CHMP4B, CHMP4C, CHMP6, CHMP7, CISD1, CISD2, CLEC16A, CLN3, CPTP, CRYBA1, CSNK2A1, CSNK2A2, CSNK2B, CTSA, CTTN, DAP, DAPK1, DAPK2, DAPK3, DAPL1, DCAF12, DCN, DDIT3, DEPDC5, DEPP1, DHRSX, DNM1L, DRAM1, DRAM2, DYNC1H1, DYNC1I1, DYNC1I2, DYNC1LI1, DYNC1LI2, DYNLL1, DYNLL2, EEF1A1, EEF1A2, EHMT2, EIF4E, EIF4G1, EIF4G2, EIF4G3, ENDOG, EP300, EPAS1, EPM2A, ERCC4, ERN1, EXOC1, EXOC4, EXOC7, EXOC8, FBXL2, FBXO7, FBXW7, FEZ1, FEZ2, FLCN, FOXK1, FOXK2, FOXO1, FOXO3, FUNDC1, FYCO1, FZD5, GABARAP, GABARAPL1, GABARAPL2, GAPDH, GATA4, GBA1, GFAP, GNAI3, GOLGA2, GPR137, GPR137B, GPSM1, GSK3A, GSK3B, HAX1, HBB, HDAC6, HERC1, HGF, HIF1A, HMGB1, HMOX1, HSF1, HSP90AA1, HSP90AB1, HSPA8, HSPB1, HSPB8, HTR2B, HTRA2, HTT, IFI16, IFNG, IFT88, IKBKG, IL10, IL10RA, IL4, IRGM, ITPR1, KAT5, KAT8, KDM4A, KDR, KEAP1, KIF25, KLHL22, LACRT, LAMP2, LAMP3, LAMTOR1, LAMTOR2, LAMTOR3, LAMTOR4, LAMTOR5, LARP1, LEP, LEPR, LRRK2, LRSAM1, LZTS1, MAGEA3, MAGEA6, MAP1LC3A, MAP1LC3B, MAP1LC3C, MAP3K7, MAPK15, MAPK3, MAPK8, MAPT, MCL1, MEFV, MET, MFN1, MFN2, MFSD8, MID2, MLST8, MOAP1, MT3, MTCL1, MTCL2, MTCL3, MTDH, MTERF3, MTM1, MTMR14, MTMR3, MTMR4, MTMR8, MTMR9, MTOR, MVB12A, MVB12B, NBR1, NEDD4, NLRP6, NOD1, NOD2, NPC1, NPRL2, NPRL3, NRBP2, NUPR1, OPTN, ORMDL3, OSBPL7, PAFAH1B2, PARK7, PARL, PCNT, PEX5, PGAM5, PHF23, PIK3C2A, PIK3C3, PIK3CA, PIK3CB, PIK3R2, PIK3R4, PIM2, PINK1, PIP4K2A, PIP4K2B, PIP4K2C, PLEKHF1, PLIN2, PLIN3, PLK2, PLK3, POLDIP2, PRKAA1, PRKAA2, PRKAB1, PRKAB2, PRKACA, PRKAG1, PRKAG2, PRKAG3, PRKD1, PRKN, PSAP, PTPN22, PYCARD, QSOX1, RAB39B, RAB3GAP1, RAB3GAP2, RAB8A, RALB, RASIP1, RB1CC1, RHEB, RIPK2, RMC1, RNASE1, RNF152, RNF31, RNF41, RNF5, ROCK1, RPS27A, RPTOR, RRAGA, RRAGB, RRAGC, RRAGD, RUBCN, RUFY4, SCFD1, SCOC, SEC22B, SESN1, SESN2, SESN3, SH3BP4, SH3GLB1, SIRT1, SIRT2, SLC25A4, SLC25A5, SLC38A9, SLC7A5, SMCR8, SMG1, SNCA, SNRNP70, SNX18, SNX30, SNX32, SNX4, SNX5, SNX6, SNX7, SPTLC1, SPTLC2, SQSTM1, SRC, SREBF1, SREBF2, STAT3, STING1, STK11, SUPT5H, SVIP, TAB2, TAB3, TBC1D14, TBC1D25, TBK1, TECPR1, TFEB, TICAM1, TIGAR, TLK2, TLR9, TMEM39A, TMEM59, TOM1, TOMM20, TOMM22, TOMM40, TOMM5, TOMM7, TOMM70, TP53, TP53INP1, TP53INP2, TPCN1, TPCN2, TREM2, TRIB3, TRIM13, TRIM14, TRIM21, TRIM22, TRIM27, TRIM32, TRIM34, TRIM38, TRIM5, TRIM6, TRIM65, TRIM68, TRIM8, TRIML1, TRIML2, TSC1, TSC2, TSG101, TSPO, TUBA1A, TUBA1B, TUBA1C, TUBA3C, TUBA3D, TUBA3E, TUBA4A, TUBA8, TUBAL3, TUBB1, TUBB2A, TUBB2B, TUBB3, TUBB4A, TUBB4B, TUBB6, TUBB8, UBA52, UBAP1, UBB, UBC, UBE2N, UBE2V1, UBQLN1, UBQLN2, UBQLN4, UCHL1, UFL1, ULK1, ULK2, USP10, USP13, USP30, USP33, USP36, UVRAG, VCP, VDAC1, VIM, VPS13C, VPS13D, VPS26A, VPS26B, VPS28, VPS29, VPS35, VPS37A, VPS37B, VPS37C, VPS37D, WAC, WASHC1, WDR24, WDR41, WDR45, WDR45B, WDR6, WIPI1, WIPI2, ZC3H12A, ZKSCAN3, ZMPSTE24

Column: mmc20.xlsx-1-Mitophagy
Genes (54): AMBRA1, ARFIP2, ATG12, ATG13, ATG14, ATG4B, ATG4D, ATG5, BECN1, CDC37, CERS1, CSNK2A1, CSNK2A2, CSNK2B, FUNDC1, HTRA2, HUWE1, LRBA, MAP1LC3A, MAP1LC3B, MFN1, MFN2, MTERF3, OGT, OPTN, PGAM5, PHB2, PINK1, PRKN, RETREG1, RNF41, RPS27A, SLC25A4, SLC25A5, SPATA33, SQSTM1, SRC, TIGAR, TOMM20, TOMM22, TOMM40, TOMM5, TOMM7, TOMM70, TP53, TSC2, UBA52, UBB, UBC, ULK1, USP30, VDAC1, VPS13C, VPS13D

Column: mmc20.xlsx-1-Immunogenic_cell_death
Genes (34): ATG5, BAX, CALR, CASP1, CASP8, CD4, CD8A, CD8B, CXCR3, EIF2AK3, ENTPD1, FOXP3, HMGB1, HSP90AA1, IFNA1, IFNB1, IFNG, IFNGR1, IL10, IL17A, IL17RA, IL1B, IL1R1, IL6, LY96, MYD88, NLRP3, NT5E, P2RX7, PDIA3, PIK3CA, PRF1, TLR4, TNF

Column: mmc20.xlsx-1-Cuproptosis
Genes (9): CDKN2A, DLAT, DLD, FDX1, GLS, LIAS, LIPT1, MTF1, PDHA1

Column: mmc21.xlsx-Sheet1-id
Genes (1313): AARS1, AASDHPPT, AATF, ABCB7, ABCE1, ABCF1, ABHD13, ABL2, ACADL, ACAT1, ACBD3, ACLY, ACSL3, ACTB, ACTL6A, ACTN1, ACTR3, ACTR6, ADA, ADAM17, ADAM18, ADAT1, ADD2, ADGRA1, ADGRE1, ADGRG1, ADH7, ADK, ADORA2B, ADPRHL1, ADRA1B, ADSL, ADTRP, AGA, AGFG1, AGMO, AGPAT4, AGPS, AHSG, AIDA, AIFM1, AIG1, AIMP1, AIMP2, AKAP12, AKIRIN2, AKR1C4, ALB, ALDH1B1, ALDOB, ALDOC, ALG11, ALG2, ALG3, ALG5, ALX1, AMELX, AMIGO2, AMMECR1L, AMN1, AMZ1, AMZ2, ANAPC10, ANAPC15, ANGPTL5, ANKRD18A, ANKRD40, ANLN, ANO1, ANP32A, ANXA5, ANXA8, AP2B1, AP2M1, APCDD1L, APOA2, APOH, APP, AREG, ARF1, ARF3, ARHGAP29, ARL14EPL, ARL2BP, ARL6IP1, ARL8A, ARMC10, ARSI, ASAH2B, ASCC1, ASMT, ASNS, ASNSD1, ASPH, ASS1, ATAD1, ATF1, ATF6, ATG5, ATIC, ATP4A, ATP5MC3, ATP6AP1, ATP6V1G1, ATP7B, ATP8B3, ATRN, AURKA, AXL, AZIN1, B3GALNT1, B4GALNT1, B4GALT3, BABAM2, BACE2, BAG2, BAG3, BAMBI, BASP1, BBS2, BCAM, BCAP31, BCAR3, BCHE, BECN1, BEX1, BEX3, BFAR, BIVM, BMS1, BNIP2, BNIP3, BOD1, BRINP1, BRMS1L, BTBD10, BTC, BZW2, C11orf65, C1D, C1GALT1, C1GALT1C1, C1QL1, C2orf76, C3orf52, C4BPB, C4orf33, C5orf15, C5orf58, C6orf120, C7orf25, C8orf33, C9orf153, CAAP1, CABS1, CALB1, CALCA, CALCB, CALCOCO2, CALHM4, CALM2, CALU, CAMK2N1, CANX, CAPN8, CARS2, CAV1, CAV2, CAVIN2, CBFB, CBX3, CBY2, CCBE1, CCDC110, CCDC122, CCDC126, CCDC169, CCDC169-SOHLH2, CCDC32, CCDC43, CCDC59, CCL1, CCL26, CCNC, CCND1, CCNDBP1, CCT3, CCT4, CCT8, CCZ1B, CDC27, CDC42EP3, CDH6, CDK8, CDY1, CEBPZ, CEBPZOS, CELF3, CEP112, CEP126, CEP20, CERS2, CETN3, CFAP20, CFAP263, CFAP36, CFDP1, CFI, CFL2, CGA, CGB1, CGB2, CHAC2, CHAT, CHCHD2, CHD1L, CHGB, CHIC2, CHRM3, CHRNA2, CHRNA5, CHRNA9, CHRNB4, CHST11, CHURC1-FNTB, CIAPIN1, CIMIP2C, CKAP5, CLDN12, CLEC1A, CLIP4, CLTCL1, CMC2, CMIP, CMSS1, CNEP1R1, CNIH4, CNTN5, COG1, COG6, COL25A1, COL28A1, COLGALT1, COMMD10, COPA, COPB1, COPS2, COPS6, COPS8, COQ10B, COQ9, CORO1C, CORO2B, COX11, COX15, COX20, COX7A2L, COXFA4, CPVL, CRCP, CRKL, CRYBA1, CSF2, CSGALNACT2, CSNK2A2, CSRP1, CSTF2, CT45A1, CT45A10, CT45A3, CT45A5, CTCFL, CTTN, CWC22, CXCL1, CXCL5, CXCL8, CYB5B, CYB5R3, CYCS, CYP19A1, CYRIB, CYSTM1, CYTH3, DARS1, DCAF13, DCBLD1, DCBLD2, DCDC2, DCPH1, DCTD, DCUN1D1, DDC, DDIT4, DDIT4L, DDOST, DDX10, DDX18, DDX19A, DDX24, DDX50, DDX52, DDX53, DEFA3, DERL1, DESI1, DGKG, DHCR7, DHX16, DIABLO, DIAPH3, DIPK1A, DKK1, DKK3, DMAC1, DMRTB1, DNAAF5, DNAH14, DNAJA2, DNAJA3, DNAJB12, DNAJB4, DNAJC12, DNAJC15, DNAJC19, DNASE1L1, DNTTIP1, DOLK, DPH6, DPM1, DRG1, DRP2, DSCAM, DSE, DSG2, DUSP10, DUSP3, DYNC1I1, DYNC1I2, DYNC2LI1, E2F4, ECD, ECI2, EDA, EFNB2, EGFR, EID1, EIF1AX, EIF2A, EIF2AK1, EIF2S3, EIF3E, EIF3H, EIF3J, EIF3M, EIF4H, EIF5A2, ELAPOR2, ELFN2, ELOVL6, ELP4, EMC4, EMC7, EMC8, ENTREP3, EPRS1, EQTN, ERAL1, ERCC3, ERCC6, ERFE, ERGIC1, ERLEC1, ERP44, ERRFI1, ERVV-2, ESD, ETF1, ETFA, EVA1A, EYA1, EZR, F2RL1, F3, FADD, FADS3, FAF2, FAH, FAM120A, FAM120AOS, FAM120B, FAM169A, FAM216A, FAM220A, FAM222B, FAM234B, FAM241B, FAM3C, FAM47E, FASTKD2, FBXO16, FBXO7, FCGR2A, FDX1, FEZ1, FEZ2, FGA, FGB, FGF14, FGF9, FGG, FHL2, FIGN, FITM2, FKBP14, FLNA, FLOT1, FOXA2, FOXA3, FOXB1, FOXL2NB, FRMD5, FSCN3, FSIP2, FTH1, FUBP1, FUBP3, FUNDC1, FUNDC2, FXR1, FZD3, G2E3, G3BP1, G6PD, GABARAPL1, GABARAPL2, GABRA3, GABRR1, GALNT14, GALNT2, GALR2, GANAB, GAPDH, GAST, GATAD1, GDE1, GDI1, GEMIN2, GFY, GGCT, GHITM, GHRH, GINM1, GJB7, GKN2, GLA, GLRX5, GLS, GNA12, GNAT1, GNG10, GNGT1, GNPDA1, GOLGA5, GOPC, GORASP2, GOT2, GPALPP1, GPN1, GPN3, GPR180, GPR50, GPR87, GRB14, GREB1L, GRPR, GSDME, GSPT2, GTF2A2, GTF2F2, GUCA2A, GUCY2C, GYG1, H2AC25, H2BC9, H2BW1, H2BW2, H3C3, HABP2, HACD1, HACD3, HADHB, HAPSTR1, HAUS6, HAX1, HBEGF, HBQ1, HDAC9, HDIP1, HEATR3, HERC3, HEXB, HFE, HIBADH, HK1, HMGN4, HMGXB3, HMMR, HNRNPC, HNRNPH2, HNRNPK, HOXA1, HOXA10, HOXA11, HOXB8, HOXB9, HPRT1, HPSE2, HS3ST1, HS6ST3, HSD17B12, HSP90AA1, HSP90AB1, HSP90B1, HSPA5, HSPD1, HSPH1, HTR2C, IAPP, IARS2, IDH1, IER3, IFT20, IFT57, IFT70A, IFT74, IGBP1, IGF1, IGF2BP2, IGSF11, IL1A, IL1RAP, IL6, IMMP2L, IMMT, INHBA, INHBB, INHBC, INPP4B, INSC, INSIG2, INSL5, INTS14, INTS8, IPO5, IPO7, IQCJ-SCHIP1, IRAK1, IRF6, ISCA1, IST1, ITFG1, ITGA3, ITGA5, ITGB6, ITIH3, IWS1, JKAMP, KARS1, KBTBD2, KBTBD3, KCNG1, KCNH3, KCNH6, KCNJ15, KCNS2, KCTD5, KDELR1, KDELR2, KIAA1191, KIF1A, KIF5A, KIF7, KIFBP, KLF7, KLHL1, KLHL29, KLHL38, KLHL7, KLK2, KLK3, KLK4, KLK9, KNSTRN, KPNA2, KPNA3, KPNA4, KPNB1, KRTAP1-5, KRTAP10-2, KRTAP19-1, KRTAP19-3, KRTAP20-2, KRTAP20-4, KTN1, L1CAM, LAMA3, LAMB3, LAMTOR1, LAPTM4A, LAPTM4B, LARGE2, LASP1, LCLAT1, LDAF1, LGALS1, LHX1, LIF, LIMA1, LIMS1, LMO3, LONP2, LRP11, LRP12, LRP2, LRP4, LRRC28, LRRC52, LRRC59, LRRC9, LRRTM4, LSM12, LSR, LTAP1, LTV1, LXN, LYRM2, MAD2L1, MAEL, MAG, MAGEA4, MAGEA9, MAGEB2, MAGEB3, MAGEC2, MAGEF1, MAGT1, MANBA, MAP1LC3B, MAP2K1, MAP7D3, MAPK8IP1, MAPK9, MAPRE3, MARK4, MARVELD3, MBTPS2, MCEMP1, MCFD2, MCTS1, MDGA2, ME1, MED15, MESD, METTL5, MICU2, MIMS1, MINPP1, MISO1, MKRN3, MLX, MMADHC, MME, MMGT1, MMP14, MMS19, MNAT1, MOAP1, MOBP, MORF4L1, MORF4L2, MORN4, MOSMO, MPI, MPLKIP, MR1, MRPL10, MRPL19, MRPL30, MRPL32, MRPL33, MRPL45, MRPL47, MRPL48, MRPL49, MRPL50, MRPS18B, MRPS23, MSANTD3, MSANTD4, MSC, MTDH, MTHFD2, MTHFS, MTMR6, MTRF1, MTX2, MUL1, MXRA7, MYEOV, MYH11, MYL12A, MYO1B, MYOF, NAA11, NAE1, NALCN, NAP1L2, NARS2, NAT10, NCBP2, NCSTN, NDFIP1, NDFIP2, NDUFB5, NECAP1, NEK6, NEMP2, NETO2, NEU1, NFE2L1, NFU1, NGRN, NIFK, NIP7, NIPSNAP1, NKAP, NKRF, NKX2-5, NKX2-8, NKX6-2, NLRP2, NMD3, NME7, NMUR2, NOB1, NOG, NOLC1, NOMO2, NONO, NOP58, NOX3, NPM1, NPPB, NPS, NPTN, NPTX1, NPW, NQO1, NR0B1, NRSN2, NSMCE2, NSMCE3, NT5E, NUBPL, NUDCD1, NUDCD2, NUDT11, NUDT7, NUFIP1, NUP37, NUP42, NUP58, NUP93, NXF2B, NXPE3, OAF, ODR4, OGFOD1, OLA1, OLFM4, OLR1, OR14C36, OR2W1, OR51I1, OR52E8, OR5M11, OR6C74, OR8G5, ORC4, ORC5, OSER1, OSGIN2, OSTC, OSTM1, OTOGL, OTOL1, OXCT2, P4HA1, PAFAH1B2, PAH, PAICS, PAIP2, PANX2, PAPOLA, PAPPA2, PARG, PARN, PCBD1, PCBP2, PCDH9, PCDHGB3, PCGF2, PCK1, PCMT1, PCOLCE2, PCSK2, PCTP, PDCD10, PDCL2, PDF, PDGFA, PDIA3, PDIA6, PDX1, PDZK1, PEX11A, PEX19, PEX5L, PFDN1, PFKM, PFKP, PFN2, PGAM1, PGC, PGK1, PGM3, PGRMC1, PHF5A, PHGR1, PHKB, PHLDA1, PHYH, PIGB, PIGF, PIGH, PIGP, PIGS, PIP4P2, PIP5K1A, PIP5K1B, PITPNB, PJA1, PKHD1, PLAA, PLAU, PLK1, PLOD2, PLS3, PMFBP1, PMM2, PNMA1, PNO1, PNPLA4, PNPLA5, POGLUT2, POLD2, POLE3, POLR1D, POLR1F, POLR2C, POMP, PON1, PON2, PON3, POPDC3, POTEF, POU6F2, PPHLN1, PPIAL4D, PPID, PPIL1, PPIL4, PPME1, PPP1R14C, PPP1R18, PPP1R2, PPP2R3C, PPP3CA, PPP6R3, PRAME, PRAMEF5, PRAMEF6, PRDX3, PRDX6, PRELID2, PRELID3B, PRKAB2, PRKAG1, PRKN, PRKRA, PRMT5, PRPF40A, PRPS1, PRPS1L1, PRR11, PRSS35, PRTN3, PSEN1, PSEN2, PSMA6, PSMC1, PSMC2, PSMD10, PSMD11, PSMD12, PSMD14, PSMD2, PSMD5, PSMD7, PSME3, PSMF1, PTCHD3, PTCHD4, PTDSS1, PTF1A, PTGES3, PTGR1, PTH2, PTPRU, PTTG1IP, PTX3, PVR, PWWP3B, PXN, PYGL, QPCT, RAB32, RAB3GAP1, RAB5C, RAB6A, RALB, RANBP6, RAP2A, RARA, RASGRF1, RASL11A, RBM12, RBM18, RBM27, RBM7, RCN1, RCN2, RDH11, RELT, RFK, RFXAP, RGCC, RHOXF2, RHOXF2B, RHPN2, RIPOR1, RMDN3, RNASE3, RNF121, RNF128, RNF139, RNF14, RNF26, RNF6, RNPEP, RPE, RPL10L, RPL26L1, RPN2, RPRML, RRAGA, RRAS2, RRN3, RRP15, RSL1D1, RSL24D1, RSPO4, RSPRY1, RTCB, RTL1, RTL8A, RTN4, RTN4R, RTTN, RUSF1, RYR2, SAMD8, SAR1A, SBDS, SC5D, SCAMP1, SCARB2, SCCPDH, SCG5, SCGN, SCOC, SDCBP, SDHAF3, SDHC, SEC11A, SEC14L2, SEC62, SELENOI, SELENOT, SEMA3A, SENP2, SERINC1, SERINC3, SERPINA5, SERPINH1, SET, SETD3, SF3B3, SFRP5, SFT2D1, SFTPA1, SFTPA2, SFTPB, SFTPC, SFXN1, SGCE, SH3KBP1, SHANK2, SHC1, SHCBP1, SKA2, SLC12A1, SLC13A3, SLC15A4, SLC16A3, SLC20A1, SLC22A15, SLC25A17, SLC25A21, SLC25A32, SLC25A43, SLC25A5, SLC25A51, SLC29A4, SLC2A3, SLC2A6, SLC2A9, SLC30A10, SLC30A6, SLC30A8, SLC35A2, SLC35D2, SLC35G1, SLC38A6, SLC38A7, SLC39A1, SLC39A11, SLC41A1, SLC4A1AP, SLC5A12, SLC6A15, SLC6A17, SLC7A4, SLC7A6OS, SLCO1B1, SLCO4A1, SMARCA1, SMKR1, SMNDC1, SMS, SMURF2, SMYD2, SMYD3, SNAPC1, SNAPC3, SNRNP27, SNW1, SNX10, SNX12, SNX14, SNX25, SNX3, SNX6, SOAT1, SOX1, SPAG11B, SPANXA1, SPANXN3, SPART, SPATA7, SPCS2, SPCS3, SPESP1, SPG21, SPINK4, SPRYD7, SPTLC1, SQLE, SRP54, SRP68, SRP9, SRPX, SRPX2, SRSF9, SSB, SSR3, SSX4B, ST13, STAMBP, STARD3NL, STARD4, STC1, STC2, STEEP1, STIP1, STK17A, STK24, STK26, STK3, STRAP, STX1A, STX3, SUGT1, SUMO1, SUPT20H, SUPT3H, SURF4, SUSD1, SYT1, SYT12, SYT15, SYT6, SYT7, TAAR8, TAC1, TAF7, TARS1, TARS2, TAX1BP1, TBC1D2, TBCA, TBCE, TBCK, TBL1XR1, TBL2, TBPL1, TBX3, TCEAL1, TCEAL3, TCEAL4, TCEAL8, TCEAL9, TCFL5, TDRD5, TENM2, TERF2, TERF2IP, TES, TEX19, TGDS, THBS1, THUMPD2, TIMM23B, TIMP1, TIMP4, TINAGL1, TLCD1, TLCD5, TLL2, TLR2, TM2D3, TM4SF1, TM9SF2, TMBIM6, TMCO1, TMED2, TMED4, TMED7, TMED7-TICAM2, TMEM106B, TMEM132E, TMEM144, TMEM14B, TMEM14C, TMEM163, TMEM170A, TMEM177, TMEM179B, TMEM181, TMEM185B, TMEM192, TMEM215, TMEM230, TMEM236, TMEM270, TMEM87A, TMEM87B, TMEM9, TMEM92, TMEM97, TMLHE, TMX1, TNFRSF12A, TNPO1, TOM1L1, TOMM20, TOMM34, TOP1, TOR1A, TOR1B, TPM3, TPP1, TPP2, TPST1, TPTE2, TRABD2A, TRAPPC6B, TRIB3, TRIM10, TRIM15, TRIM32, TRMT61B, TRPA1, TRPC1, TRPC4, TRPM8, TSEN15, TSG101, TSLIG2, TSN, TSPAN19, TSPAN31, TSPAN5, TSPAN6, TTC7B, TTC9C, TTPAL, TUBA1B, TUSC1, TXNDC12, TXNDC9, TXNRD1, TYW2, UAP1, UBE2A, UBE2E3, UBE2Q1, UBQLN1, UCHL1, UFM1, UGGT1, UGGT2, UHRF2, UIMC1, ULBP2, UNC50, UPK2, UPRT, USB1, USH2A, USP10, USP12, USP14, UTP14A, UTP4, UTP6, VAMP7, VAT1L, VBP1, VCF1, VCX3A, VDAC1, VDAC2, VEGFD, VPS26A, VPS33B, VPS35, VWA8, WBP4, WDR12, WDR41, WDR44, WDR54, WDR75, WNT7A, WWC2, XPR1, XTBD1, YARS2, YIPF4, YIPF5, YIPF6, YWHAB, YWHAG, YWHAQ, ZCCHC12, ZCRB1, ZDHHC16, ZDHHC4, ZDHHC7, ZDHHC9, ZFAND1, ZMAT2, ZNF134, ZNF281, ZNF410, ZNF639, ZNF697, ZP1, ZP3, ZPR1, ZSWIM2
